Paper: PMC10250646
Source: Rummagene, which extracts columns of genes from supplementary tables. Genes are given as human symbols even where the study used another organism, and not in the table's order.

Column: fmed-10-1175483.pdf-5-Biomarker; fmed-10-1175483.pdf-7-Biomarker; fmed-10-1175483.pdf-8-Biomarker
Genes (5): CCL2, VEGFA, IL10, CRP, IL6
